Paper: PMC8023137
Source: Rummagene, which extracts columns of genes from supplementary tables. Genes are given as human symbols even where the study used another organism, and not in the table's order.

Column: ACTA-91-02.nxml--Gene_OMIM_ID
Genes (33): SLC18A2, TTR, DDC, NGF, RETREG1, ECE1, TCF4, LMNB1, HMBS, SPTLC1, GMPPA, WNK1, CHRNA3, PRNP, P4HTM, GLA, NOTCH2NLC, IGHMBP2, NTRK1, CDKL5, TXN2, DBH, ELP1, AAAS, BRAT1, LIFR, SOX10, PRDM12, DST, SPR, SCN9A, CRLF1, SCN11A
